Paper: PMC3708565
Gene lists read by software from the paper's tables and supplementary files (Rummagene). Names were converted to human gene symbols, whatever the organism studied; row order is not kept.

Column: bjc2013284x1.xls-Sheet1-Unnamed_1
Caption: Click here for additional data file
Genes (44): ADCY9 AREG AURKA BRCA2 BUB1 CALCR CBFA2T3 CCN5 CCNA2 CCND1 CDC20 CDC6 CDK1 CHEK2 CXCL12 EGR3 ELL2 FOS GADD45B GLRB HOXC5 IGFBP5 JAK1 MCM2 MCM3 MCM5 MYBL2 MYC NRIP1 OSTF1 PCNA PKMYT1 POLA2 POLE2 PPP2R1B RAB31 RARA RFC4 SLK STC2 TGIF2 TMF1 TSPAN5 VEGFA

Column: bjc2013284x1.xls-Sheet1-Unnamed_5
Caption: Click here for additional data file
Genes (59): ADCY9 ADSL ALG8 ATAD2 BORA BRIP1 CA12 CISH CTNNAL1 CTPS1 CXCL12 DNAJC10 EEF1E1 ENDOD1 ENTR1 FHL2 GREB1 HSPB8 IGF1R IL17RB IRS1 KLF10 LRP8 MCM4 MED13L MRPS2 MYB MYBL1 MYOF NHERF1 NOL7 NRIP1 NSD2 OLFM1 PAK1IP1 PLK4 PNO1 PPAT PPIF PTGES RARA RASGRP1 SGK3 SIAH2 SLC25A15 SLC39A8 SNX24 TEX14 TFF1 THBS1 TIPARP TMA16 TPBG TPD52L1 TSKU WDHD1 XBP1 ZPR1 ZWILCH
